Paper: PMC5759757
Source: Rummagene, which extracts columns of genes from supplementary tables. Genes are given as human symbols even where the study used another organism, and not in the table's order.

Column: v1.xml-Table_1-Abbreviation
Genes (13): ACTN3, ANXA6, BGN, CD40, ITGA7, JAG1, LGALS1, LTBP4, MSTN, SMCHD1, SPP1, SSPN, UTRN
